Paper: PMC11204816
Gene lists read by software from the paper's tables and supplementary files (Rummagene). Names were converted to human gene symbols, whatever the organism studied; row order is not kept.

Column: ccid-17-1495.nxml-Table_1-Gene
Genes (21): CPT1A, DDIT3, EDN1, EP300, EZR, HSPA1A, HSPD1, IL1B, IL1R1, IL23A, KAT2A, LAMP1, MITF, POLH, PRDX3, PTPN22, SERP1, SIRT5, SIRT7, TRPM1, TYR
